Gene lists read by software from the paper's tables and supplementary files (Rummagene). Names were converted to human gene symbols, whatever the organism studied; row order is not kept.

Genes (5): ERBB2, EGFR, PROM1, TP53, BCAT1
Column: 12885_2020_Article_7070.nxml--Antibody
Caption: Tucson, AZ, USA, and the antibodies used in the protocol were listed in Table **1**  Immunohistochemical staining standards for the pathological biomarkersErαPRHER-2CK5/6EGFRP53Ki-67aBCAT1CD133

Paper: PMC7310042
